Source: Rummagene, which extracts columns of genes from supplementary tables. Genes are given as human symbols even where the study used another organism, and not in the table's order.

Genes (5): HSD3B1 CYP11A1 STARD3 OPA1 HSPA5
Column: ijms-22-00683.nxml--Target_Protein
Caption: normalized using SDHA, 18S and HPRT as endogenous controls. Used primers are described in **Table 2**  Sequences of primers used for RT-qPCRSTARD3CYP11A1HSD3B1GRP78sXBP1ATF4ATF6

Genes (6): ATF4 CYP11A1 HSPA5 STARD3 ATF6 HSD3B1
Column: ijms-22-00683.nxml--Target_mRNA
Caption: normalized using SDHA, 18S and HPRT as endogenous controls. Used primers are described in **Table 2**  Sequences of primers used for RT-qPCRSTARD3CYP11A1HSD3B1GRP78sXBP1ATF4ATF6

Paper: PMC7827556
